Source: Rummagene, which extracts columns of genes from supplementary tables. Genes are given as human symbols even where the study used another organism, and not in the table's order.

Genes (31): ABCC4, AFAP1, ARHGEF26, ATP1B1, C6orf163, CDC45, CLIP2, CRADD, DIDO1, EDA, EDAR, EDNRA, EP400, GPRASP2, KCNG3, KCNQ5, MGRN1, NUF2, PACRG, PAK4, PDZK1, REELD1, SCN4B, SERPINA10, SGO1, SLC27A6, SMIM8, ST6GAL2, STIL, TDRD1, TRIM45
Column: pone.0064244.pdf-0-Ensemble_ID

Genes (32): ABCC4, AFAP1, ARHGEF26, ATP1B1, C6orf163, CDC45, CLIP2, CRADD, DIDO1, EDA, EDAR, EDNRA, EP400, GPRASP2, KCNG3, KCNQ5, MGRN1, NBL1, NUF2, PACRG, PAK4, PDZK1, SCN4B, SERPINA10, SGO1, SLC27A6, SMIM8, ST6GAL2, STIL, TDRD1, TRIM45, ZNF2
Column: pone.0064244.pdf-0-Gene_Symbol

Genes (27): ARL13B, ASB14, BTBD6, CALHM6, CD101, CD274, COLEC10, FAM110A, FHDC1, FLYWCH2, GABRB2, GAL3ST4, GRID2, L3MBTL3, LRIT3, NAT1, NCK2, NEXMIF, NUDT13, P2RX7, PRKG2, REXO4, SH3BGR, STOX1, UGT2A1, UNC13C, ZMYND12
Column: pone.0064244.pdf-1-Ensemble_ID

Genes (28): ARL13B, ASB14, BTBD6, CALHM6, CCDC163, CD101, CD274, COLEC10, FAM110A, FHDC1, FLYWCH2, GABRB2, GAL3ST4, GRID2, L3MBTL3, LRIT3, NAT1, NCK2, NEXMIF, NUDT13, P2RX7, PRKG2, REXO4, SH3BGR, STOX1, UGT2A1, UNC13C, ZMYND12
Column: pone.0064244.pdf-1-Gene_Symbol

Paper: PMC3661480
